Paper: PMC11247682
Source: Rummagene, which extracts columns of genes from supplementary tables. Genes are given as human symbols even where the study used another organism, and not in the table's order.

Column: ALZ-20-4411.nxml-TABLE_1-Gene_name
Genes (87): SLC1A3, TNF, C5, MBL2, CRP, CLU, IGF1, GLUL, CFB, MTOR, BDNF, CFD, SNAP25, NEFL, AKT1, CD81, APP, PSENEN, CST3, ENO2, NCAM1, MAPK8, IRS1, CD63, C3, GFAP, BCHE, HSF1, PDCD6IP, GRIA4, MAPK1, FGF2, NLGN1, CD46, SLC7A5, L1CAM, SYP, UBB, IL6, CD59, NPTX2, TSG101, TARDBP, IL1B, GSK3B, CFI, NRXN2, IGF1R, SDCBP, CD55, GDNF, SYNPO, SYT2, MMP9, STX1A, LRP6, MAPT, MAPK11, SNCA, BAD, MOG, ABCB1, BACE1, PTEN, GSN, VAMP2, UCHL1, C1QA, LAMP1, GAP43, FGF13, REST, RPS6KB1, GRN, SYN1, INSR, SLC2A1, OMG, C4B, CR1, HSPA1A, SYT1, ICAM1, CD9, CTSD, HGF, NRGN
